Paper: PMC9843381
Source: Rummagene, which extracts columns of genes from supplementary tables. Genes are given as human symbols even where the study used another organism, and not in the table's order.

Column: atm-10-24-1392.nxml--Name
Caption: the top 5 nodes in terms of degree are: JUN, HSP90AA1, MAPK1, TP53, RELA (**Table 1**)  Targets in protein-protein interaction network of YSXZ and AKI (top 5)JUNHSP90AA1MAPK1TP53RELA
Genes (5): JUN, RELA, MAPK1, TP53, HSP90AA1
